Gene lists read by software from the paper's tables and supplementary files (Rummagene). Names were converted to human gene symbols, whatever the organism studied; row order is not kept.

Genes (467): A1CF, ABCC11, ABHD14A, ABTB3, ACAP1, ACE2, ADAMTSL4, ADGRE2, ADGRV1, AFDN, AFF3, AFM, AGPAT5, AHNAK, AKAP12, AKTIP, ALDH7A1, ALLC, ALPL, ALS2, ANAPC7, ANKRD10, ANKRD11, ANKRD40, ANKRD42, ANKRD55, ANXA1, AOAH, APOL1, AQP7, ARFGEF2, ARFRP1, ARHGEF15, ARL15, ARL4D, ASPM, ATAD2, ATF7IP, ATP5PB, ATP6V1G1, AVP, AVPR1B, BAALC, BASP1, BATF, BBC3, BCAP31, BCKDK, BCS1L, BIRC2, BLTP3B, BRS3, BTC, BTG2, BTNL2, BZW2, C14orf93, C1orf52, C2CD2, C2orf72, CACNA2D3, CACNB4, CACNG1, CAPNS1, CBFA2T2, CBY1, CCDC190, CCDC22, CCKBR, CCN6, CCNE1, CCRL2, CDC25A, CDC42BPA, CDK15, CDKN3, CEP89, CER1, CFAP69, CFL2, CGGBP1, CHGA, CHODL, CHRNG, CHST4, CKAP5, CLASP1, CLCN1, CLSTN2, CNGA3, CNKSR2, CNTN4, COL18A1, COLEC11, COLGALT2, COMP, COQ10B, COQ9, CPB2, CPNE7, CRYAB, CSF2RA, CSNK1G2, CTSH, CXCR1, CYP19A1, CYP2J2, CYYR1, DAZAP1, DBN1, DDX19B, DECR2, DENND10, DEPDC5, DERA, DHRS1, DHTKD1, DHX40, DLG4, DNAJB5, DNMBP, DRC2, DUSP4, DXO, EBNA1BP2, ECE2, ECI1, ECM1, EHD2, EHD3, ENAH, EPHA2, EPS8L2, ESPL1, ETHE1, EXOC5, FAABTP, FAM169A, FAM171B, FANCB, FARSB, FASTKD1, FBXO42, FDFT1, FERMT1, FEZ1, FGF12, FHIT, FLVCR2, FMNL1, FOCAD, FOXK2, FSTL4, FXN, GAB2, GABRG2, GADD45A, GAST, GBA3, GDF5, GFRA4, GGT5, GMPR2, GNAT3, GPATCH3, GPR137C, GPR174, GPR176, GPRC5D, GPT, GRAMD2B, GRB2, GRK5, GSK3A, H3-4, H3-5, H4C2, HDAC9, HEPACAM2, HERPUD2, HIF1A, HJURP, HLF, HOXC13, HOXD3, HSPBAP1, HTR3B, HUNK, ICE1, IFT38, IGFBP6, IKZF1, IL13RA2, IL18RAP, IL25, IL3, ILKAP, IMP4, IMPACT, INPPL1, INSYN2A, INTS4, IP6K1, IQCC, KCNH2, KCNJ14, KHDRBS3, KHK, KIF20A, KIF25, KLF10, KMT2D, KRAS, KRT6A, KRTAP4-7, L3MBTL4, LAMB4, LASP1, LAX1, LBX1, LDAF1, LDB1, LIG3, LILRA5, LILRB1, LIM2, LIN7B, LMO2, LPAR4, LPCAT1, LRIT1, LRRC61, LSM7, LTB4R, LY6D, LYRM1, MACO1, MAGEA11, MAP1LC3C, MAP2K7, MAP3K4, MAPK13, MAPK8IP3, MARCHF1, MAVS, MBIP, MCC, MCMBP, MCOLN1, MEP1A, MGMT, MMP13, MMP27, MOK, MPP2, MPP3, MRPL44, MRPL45, MTHFR, MTMR9, MTSS2, MUC4, MYBPC3, MYLK, NFKB2, NHERF4, NINJ2, NKIRAS2, NPR1, NPTX2, NSDHL, NSG2, NSL1, NT5C1A, NUCB1, NUDT9, NUP133, OGFR, OXT, PABPC1L2B, PAEP, PAPPA2, PARK7, PARP3, PCDH12, PCDHB7, PCSK1, PCYT1B, PDCD11, PDE1B, PDE6B, PDXK, PEX14, PGK2, PHF1, PHF14, PHLDA2, PI4KB, PIGT, PIGW, PLA2G15, PLEKHF1, PLEKHS1, PLLP, PNISR, PNPLA8, POGK, POLR1C, POLR2D, PORCN, POU4F3, PPFIA3, PPM1F, PPP1R16B, PRB4, PRKRA, PRPF19, PRR5L, PSD2, PSMD6, PSORS1C1, PXDN, QTRT2, RALGPS2, RANBP1, RANBP10, RASL10A, REEP2, REG3A, RIF1, RIMS2, RNASEH2B, ROR2, RPAP1, RPLP2, RPS12, RTKN2, S100P, S1PR5, SARDH, SATB2, SBF1, SBSPON, SCRN1, SEC61A1, SEC62, SERINC5, SERTAD2, SETX, SGMS2, SH3GL2, SHCBP1, SHCBP1L, SHQ1, SIAH2, SLC10A1, SLC1A1, SLC22A17, SLC25A23, SLC25A46, SLC38A11, SLC50A1, SLC7A4, SLC7A5, SLC9A2, SLFN12L, SMARCB1, SMARCD3, SMIM8, SMO, SMYD2, SNAPIN, SNW1, SOD1, SORCS3, SOX1, SP2, SPA17, SPATA1, SPCS1, SPRR2D, SRF, STAG3, STRN4, STXBP4, SYNE2, TBX3, TBXT, TENT5A, TEX12, TGIF2, TGM2, THAP4, THBS3, THBS4, TIMM50, TIMP1, TIPE2, TLE2, TLR1, TMEM109, TMEM147, TMEM8B, TMPRSS3, TNFSF11, TOMM7, TOP1, TOR1AIP2, TP53, TPSD1, TRAF1, TRIM15, TRIM25, TRIM26, TRMT112, TRPV6, TSEN34, TULP1, TUT4, TYMS, TYSND1, UBE2L5, UBE2Q1, UFC1, UNC5B, UQCRFS1, USP2, USP29, VAT1, VEGFB, VPS13C, VRK1, WDR47, WDR70, WDR76, WFDC2, WHR1, WNT1, WNT7A, XPA, XPO7, ZBBX, ZBTB24, ZBTB32, ZBTB40, ZC3H13, ZC3HAV1L, ZCCHC14, ZCCHC17, ZER1, ZFAND5, ZFP91, ZFYVE16, ZMAT3, ZNF143, ZNF215, ZNF264, ZNF318, ZNF334, ZNF41, ZNF423, ZNF548, ZNF574, ZNF799, ZNHIT3, ZRANB2, ZWILCH
Column: mmc1.xlsx-Sheet1-Symbol
Caption: in black. The information of the VDFs identified in this study is listed in **Table S1**  Table S1. Human virus dependency factors identified by RNAi screening, related to Figures 2, 3, and 7

Paper: PMC7923941
